Gene lists read by software from the paper's tables and supplementary files (Rummagene). Names were converted to human gene symbols, whatever the organism studied; row order is not kept.

Genes (20): AMOT, AMOTL1, AMOTL2, FRMD6, LATS1, LATS2, MOB1A, MOB1B, NF2, RASSF1, RASSF6, SAV1, STK3, STK4, TEAD1, TEAD2, TEAD3, TEAD4, WWC1, YAP1
Column: supplementary_table20191018_baz135.docx-1-Gene_Symbol
Caption: The interactions of TF-target, miRNA-target, miRNA-lncRNA, TF-lncRNA, TF-miRNA and miRNA-circRNA, collected from public databases (**Supplementary Table 1**)  Click here for additional data file

Paper: PMC6917511
